Paper: PMC11739498
Gene lists read by software from the paper's tables and supplementary files (Rummagene). Names were converted to human gene symbols, whatever the organism studied; row order is not kept.

Column: 41467_2024_55407_MOESM3_ESM.xlsx-Supplementary_Data_1-Unnamed_4
Genes (150): ADCY4, PALMD, SUPT7L, ADCK2, NTM, CSNK1D, AKR1C2, HEATR3, HNRNPLL, NCOR2, TACR2, PTPN22, MBP, COL4A2, CYB5B, OSMR, ANAPC11, TBC1D2B, FAM53B, EVI5, HPS1, MCM4, DIP2B, SBNO2, LDLRAD3, MLC1, MTHFD2, CSMD2, SMIM14, SORBS3, USP45, UNC5A, SHMT1, PGM3, LAMA2, METTL22, FA2H, OSBPL5, TRIT1, NTPCR, MYOF, DNASE1, ATP2B4, BCR, NOMO2, DDX18, SPINT1, YARS1, BTBD8, EIF2B2, FRA10AC1, ANKRD12, RPL13A, SYT5, ELMOD3, TRIP11, IFT43, FGD6, MOV10, COG6, CES1, SUGP1, NPC2, GATC, TBC1D8, NSMAF, WASHC2A, CCN3, PPP6R2, XTBD1, PDCD7, C6, PTPN1, XAB2, SLC25A12, PKD1, ACTR10, MAN2C1, TMEFF2, COL12A1, ATP1B3, TXNRD2, NFKBID, AP5M1, FAH, TCEANC2, RGS6, GSTM3, HERC2, EGFLAM, FCF1, GSE1, USP4, IGFBP7, IFT122, MAP2K2, D2HGDH, ERN1, VPS4A, OSTM1, DHX57, GADD45GIP1, NSUN6, ITGAX, URB1, TMEM59, SH3TC1, LILRA2, TNFAIP6, MTLN, IQSEC1, EFHD1, PTCD3, KAT7, XYLT1, MON2, NOL7, RAB31, WDR41, KCNS3, WDR3, FIBP, OBSCN, MLKL, DNAJA4, GGA2, FASTKD2, ANAPC5, ATP5F1E, C1RL, ESYT2, TBC1D4, ARMC10, HMGCL, EXT2, ZGRF1, C7, FRMD5, INTS1, ITPR1, PSMA5, NAB1, ARHGAP29, CCT6A, S100A2, SLC35F6, PCCB, KRABD3, MATN2, CHD6

Column: 41467_2024_55407_MOESM3_ESM.xlsx-Supplementary_Data_4-Unnamed_2
Genes (265): MKKS, EIF3H, IFT38, KCNK3, TRAPPC2L, MLC1, GSTO1, SAR1A, ANAPC11, ATP1B3, NFKBID, MCF2L, MCAM, ICE2, NPC2, PDE7A, BAIAP2, SLC44A3, PEX2, ARMC10, VSIR, WTIP, GRAMD1B, BTBD8, ACSF3, NABP1, GPI, PACSIN1, ADSL, GIGYF2, STAMBP, NDUFB4, RAB2A, NAPRT, RPL13A, MOV10, USP38, IGFBP7, TENM3, SLC45A4, STEAP4, HEATR3, THOC3, MPC2, SLC17A9, VIT, PSMA5, CYB5B, SP3, C19orf25, OXA1L, EXT2, NUDC, XTBD1, RPL41, ZPR1, IFT43, SPRTN, TRIT1, CTDSP1, ATP5F1D, TGS1, PALMD, GSTM3, CD59, RPL13, GGA2, RPS2, AKAP9, SPOCK3, NAP1L1, SAP30BP, FLYWCH1, ATG3, HDAC2, HLA-DPB1, ARPC5, EIF2B2, HMCES, IGFLR1, TMEFF2, TEC, FUS, C15orf40, SPRING1, EPSTI1, CTNND2, LILRA2, CFD, CACNA1C, N4BP2L2, PRPF19, ASH2L, BCR, ANAPC5, MXRA7, FYN, PHF14, MTHFD2, KAT7, EEF1B2, CYTH2, ITGB1BP1, CIRBP, BEND5, PECAM1, KLHL7, NKX6-2, SPINT1, KLF2, ITPR1, ALPK1, FOXK2, CEP250, CSNK1D, KIAA1755, GABRA2, HLA-DQB1, MYO18A, RPL7, RFX7, ANKRD1, CCT6A, RUBCN, HNRNPLL, ZDHHC11B, BAG2, TIFA, AP5M1, GFAP, TACR2, SIN3A, NCBP3, NDUFV3, EPC2, CA12, CFAP298, ELOB, SYT7, NEU1, LSS, GLIPR1, C7, UQCRB, SNX13, LRPPRC, CELF5, ZNF248, TESPA1, PRMT2IP, USP3, NHERF2, CYFIP1, S100A2, CUL2, OCLN, CUL3, SLC25A12, VPS53, WDR41, EGFLAM, METRN, GADD45GIP1, PTCD3, SGSM3, PCM1, SYT5, PTPN1, GSE1, UCKL1, MON2, EEF1AKMT1, ATP2C1, TMEM218, IQSEC1, TMED4, IL17RA, ACTR10, KCNAB1, ARSA, RGS6, BLOC1S2, IFNAR1, FKBP5, ISG20, DNASE1, SUMO3, SC5D, DDX18, ATP5F1E, TFAM, ZNF766, SMDT1, SUGP1, MTMR3, TP53RK, ANO3, MYO7A, GAPDH, BTAF1, QRICH2, SEC22A, LHFPL4, NTPCR, EMP2, COMT, POLR2L, PLD4, ANKRD12, EXD2, BORCS8, ROBO4, ARHGEF33, TSNARE1, TM7SF3, UBE2Q1, RUNX1T1, NUDCD3, ZNF418, TM4SF18, IFT122, DHRS4, COLGALT1, TAP2, PIK3C3, CALCOCO1, TMEM59, TYRO3, CSAD, PDE3B, MYO10, ODAD4, TPD52, IFI44L, LINS1, GPR176, DNAJA4, CCDC82, ARHGAP29, PAAF1, WSB1, LIN7B, CDH11, KIF13A, DUSP28, SREK1, MED4, USP45, CLIC6, PGM3, NUDT16, ERICH1, ERAP1, CNDP2, NUPR1, RHPN1, MOBP, SOD2, SNRNP70, YIPF5, BACE2, PCDH9, GLUL, RPF2, YARS1
